Paper: PMC4355268
Source: Rummagene, which extracts columns of genes from supplementary tables. Genes are given as human symbols even where the study used another organism, and not in the table's order.

Column: v2.xml-Table_1-Receptor
Genes (13): TLR9, TLR1, TLR10, CLEC4D, TLR3, TLR4, TLR6, TLR2, RIGI, TLR5, IFIH1, TLR8, TLR7
